Paper: PMC11026273
Source: Rummagene, which extracts columns of genes from supplementary tables. Genes are given as human symbols even where the study used another organism, and not in the table's order.

Column: 10620_2024_8321_MOESM1_ESM.docx-0-Gene
Genes (7): CDH1, CDH2, KIF18A, SNAI1, SNAI2, ZEB1, ZEB2
